Paper: PMC9357013
Source: Rummagene, which extracts columns of genes from supplementary tables. Genes are given as human symbols even where the study used another organism, and not in the table's order.

Column: 41419_2022_5140_MOESM3_ESM.docx-0-Primary_antibodies
Caption: three pathologists was used for quantitative analysis. Positive cell score was as 0 (0%), **1**  Supplementary Table 1 and Table 2
Genes (10): GAPDH ZNF655 PIK3CA DPP3 PSMB8 CDK1 KNTC1 MYC CCND1 RRP9

Column: 41419_2022_5140_MOESM3_ESM.docx-2-Gene
Caption: three pathologists was used for quantitative analysis. Positive cell score was as 0 (0%), **1**  Supplementary Table 1 and Table 2
Genes (27): ZNF655 CDK16 SMAD2 USP37 RRP9 TMEM158 WDR4 EI24 BAG2 ETV4 YAF2 LARP1 DPP3 ABCE1 PSMB8 S100A10 GAPDH ATXN3 SINHCAF KNTC1 PKIB MED28 TRIM27 CDCA5 PEG10 G3BP1 PMAIP1
